Paper: PMC6872509
Source: Rummagene, which extracts columns of genes from supplementary tables. Genes are given as human symbols even where the study used another organism, and not in the table's order.

Column: 11892_2019_Article_1230.nxml--T2D_locus
Caption: shape [38]. A less biased approach is to directly interrogate sequence-dependent enhancer activity (Fig. **1**)  Functional T2D-associated variants in islet enhancersNFATFOXA1/FOXA2PDX1PAX6NEUROD1
Genes (11): ADCY5, DGKB, GLIS3, IL20RA, JAZF1, KLHL42, MTNR1B, TCF7L2, ZBED3, ZFAND3, ZMIZ1
